Paper: PMC9931569
Gene lists read by software from the paper's tables and supplementary files (Rummagene). Names were converted to human gene symbols, whatever the organism studied; row order is not kept.

Column: 41586_2022_Article_5633.nxml--Approved_symbol_from_joint_nomenclature_committees
Caption: in the context of newly sequenced, high-quality genomes generated by the Vertebrate Genomes Project (VGP)**1**  Comparison of approved and proposed symbols for the oxytocin and arginine vasopressin ligand and receptor genesOXTAVPOXTRAVPR1AAVPR1BAVPR2 (aliased as AVPR2A*)AVPR2B*AVPR2C* or AVPR2L
Genes (5): OXTR, AVP, AVPR1B, AVPR1A, OXT
